Paper: PMC11190460
Source: Rummagene, which extracts columns of genes from supplementary tables. Genes are given as human symbols even where the study used another organism, and not in the table's order.

Column: JEO2-11-e12056.nxml-Table_1-Gene_ID
Genes (8): CDKN1A CDKN2A GUSB IL6 CXCL8 GLB1 GAPDH TP53
